Paper: PMC7609857
Source: Rummagene, which extracts columns of genes from supplementary tables. Genes are given as human symbols even where the study used another organism, and not in the table's order.

Column: Table_1.XLSX-Top_100_down-regulated-best_gene; Table_1.XLSX-Top_100_down-regulated-geneSymbol
Caption: All datasets generated for this study are included in the article/**Supplementary Material.**  Click here for additional data file
Genes (47): AGGF1, ARID5B, CDON, CLSTN2, COG8, DAPK1, DCP1B, DHX37, DPF2, DYRK1B, ERCC6, FAM13B, FAT4, FBN2, FGFR2, HECW1, HHIPL1, ITPR2, KDM2B, LRIG3, MAT2A, MEIS2, MOB3A, NFX1, PIAS1, PILRB, PLEKHM1, PPL, PPM1D, PPRC1, PTBP2, RBM5, RDH10, SPTBN5, SRCAP, ST8SIA5, STARD7, TNS2, TOGARAM1, TRIM2, TRIM25, USP42, ZC3HAV1, ZMYND8, ZNF302, ZNF76, ZNFX1
